Paper: PMC4694974
Gene lists read by software from the paper's tables and supplementary files (Rummagene). Names were converted to human gene symbols, whatever the organism studied; row order is not kept.

Column: oncotarget-06-27065.nxml--Genes
Caption: microarray to compare the transcriptome profile of parental and highly-resistant SKOV3/Tx600 cells. We identified **2**  Primers for q-PCR analysis of genes associated with txr phenotypetxr genesABCB1ABCB6ABCG2BEX2BMP4BMP5CCL2CCNA1CD34CDH5CYB5AFAT3FGFR2H1F0INHBELCN2MYLK1NPDC1Peg10PPARGC1PSCARBP7RPL3RPS19SNCASPP1SRCRB4DTLR4TMPRSS15TFsARC/EBPβERαHNF4αJunMycSP1
Genes (30): ABCB1, INHBE, H1-0, CCNA1, FGFR2, SNCA, BMP4, TLR4, AR, BEX2, NPDC1, TMPRSS15, LCN2, CCL2, FAT3, ABCG2, MYLK, CDH5, CYB5A, RPL3, RPS19, SP1, CD34, SPP1, ABCB6, PPARGC1A, RBP7, PSCA, SSC4D, BMP5
